Paper: PMC4773746
Source: Rummagene, which extracts columns of genes from supplementary tables. Genes are given as human symbols even where the study used another organism, and not in the table's order.

Column: cancers-08-00023.nxml--Gene
Caption: gene-based tests to summarize the effect of SNPs within a single gene on toxicities (**Table 6**)  VEGAS Results for the significant genes for radiation esophagitis and pneumonitis from discovery setEsophagitisEXO1RPA1MDC1BLMRAD54LBRCA1PRKDCPneumonitisMUS81RAG1RAG2EME1ATM
Genes (12): ATM, BLM, BRCA1, EME1, EXO1, MDC1, MUS81, PRKDC, RAD54L, RAG1, RAG2, RPA1

Column: cancers-08-00023.nxml--Unnamed_1
Genes (7): BLM, BRIP1, EME1, RAD52, RPA3, TOPBP1, XRCC4
